Paper: PMC11324645
Source: Rummagene, which extracts columns of genes from supplementary tables. Genes are given as human symbols even where the study used another organism, and not in the table's order.

Column: 12200_2024_Article_129.nxml-Table_5-No
Genes (6): C2, C3, C4A, C5, C6, C7
